Paper: PMC12557573
Gene lists read by software from the paper's tables and supplementary files (Rummagene). Names were converted to human gene symbols, whatever the organism studied; row order is not kept.

Column: mmc1.pdf-1-Unnamed_3
Genes (6): BBC3, GAPDH, BCL2L11, AKT1, BCL2, MCL1
